Paper: PMC9882210
Gene lists read by software from the paper's tables and supplementary files (Rummagene). Names were converted to human gene symbols, whatever the organism studied; row order is not kept.

Column: media-1.xlsx-Table_S1-gene_id; media-1.xlsx-Table_S1-gene_name
Caption: intronic regions. A full list of detected transcripts and splicing events is available in **Table S1**  Table S1. Isoform Switch Results Table from IsoformSwitchAnalyzer. Table included in attached .xlsx file.Table S2. Protein differential abundance results. Table included in attached .xlsx file.Table S3. Raw DIA-NN output indicating protein quantification values by replicate. Table included in attached .xlsx file.Table S4. diaPASEF Window Parameters. Table included in attached .xlsx file.Table S5. Oligonucleotide Sequences. Table included in attached .xlsx file
Genes (1820): SLC7A8 WBP1L HSPA12A NT5C3A CCDC149 LIPT1 MITF PLSCR4 ELK1 ITPRIP KIF22 CERS5 CUL1 CASP1 NEDD4L POLR2H XKR9 MDFI LRRC14 IL13RA2 PLEKHA4 TFAM CA13 COMMD2 ALG11 MAGED2 KCNN4 SLC25A25 L3MBTL3 SLC20A2 ATRN ARHGAP22 ELOVL1 KIAA1549 ETNK1 SNIP1 COQ8A NUDT5 ATG5 TMEM248 ZKSCAN5 EOLA1 MED6 NCOA4 RNF146 FAAH2 ZDHHC4 RIPOR1 BCLAF3 NUDT6 ZDBF2 SLC37A2 MRPL33 BNIP2 BCL2L1 MRI1 KCNMA1 ARRDC1 SLC2A4RG PLAT PDGFRL SIPA1L2 ATP5F1D NDUFAF8 ADIRF MARK3 PYROXD2 BAZ1A FST MRE11 EMP2 RAD9A IMP4 SF3A1 EXD3 H4C8 CDK20 USE1 RIT1 MSRB3 STXBP4 ZFP69B SHFL SIRAL2 SREK1IP1 TFDP2 GDF11 SPECC1L RSRC1 YIF1B PTCH1 ATG10 OTUD6B SLC15A2 PRKX SNX33 OSCP1 MMP17 HIVEP3 PARP9 EEF2 ABHD14A-ACY1 ADTRP TFEB EFNA3 LRIF1 FLNB ACTR10 NEIL2 SLC35B4 CAAP1 ERCC2 RBM4B URGCP SNX27 CHIC1 AP4S1 GJB3 LAMA3 MKNK2 ZNF599 SCNN1A RHOF TMEM39A RO60 KLHL42 TSNARE1 ATRIP CCNA1 ADAMTSL4 GCH1 C4A SIPA1L3 AGO3 SCRN3 ERV3-1 LCLAT1 SMG6 TMBIM6 TFAP2A PMP22 BTF3L4 AK4 FNDC3A TBC1D31 MOB1A TMEM150A RAB11FIP5 COA7 DEPDC4 TMEM125 NUB1 NAMPT KBTBD3 GPR161 OXLD1 SULT1A3 PRSS16 ABL2 POLM CSNK2A1 TMEM116 TUBGCP4 GTSF1 RHBDD2 POU2F1 SIKE1 EPHX1 WARS1 TNRC6B UCKL1 IL18BP FDPS FYRD1 B3GNT5 TVP23C ZNF586 HPS5 ELOA GMPR RAD1 PSMG3 PHETA1 ARK2C PSPC1 TYMP PTER NXF1 DNAJB4 MRPL43 ADAR ATG4C SACK1F TAGLN DGKE ATXN3 HOMER3 DNASE1L1 SPX KIF1B BLNK HHAT FAM13A BRPF1 CARD16 FBRSL1 ZNF226 CD274 EPB41L2 CHN1 MARF1 AP2S1 ZMYND11 ZKSCAN3 PLD1 RANBP17 VAMP4 ALDH4A1 TMEM255B NUP62CL ZNF880 VCPKMT FHIP2B SMOX SPINT2 MDK DDHD1 GSK3B STEAP3 H2AC6 NPIPA9 FIRRM TMEM161A GBA1 BLOC1S1 RTN4R SELENOH BANP TXNDC15 MEIS2 POLR1A PDLIM2 ATP8B3 RBBP8 ALKBH7 ITPR1 FAM185A CUTC PQBP1 PCTP TYW5 CMTM7 CYSRT1 SPAG9 FBXW7 TNFRSF12A GK5 ZCCHC8 UBA1 REC8 CARHSP1 C6orf136 RNASEH2C POM121 CYRIA VWA5A LGALS8 WDR37 ZNF678 ATP11A OSBPL3 LRATD1 CFB RNF167 PREP HTRA1 NLRP1 SBNO2 MSANTD3 GOLGA4 MRGPRX3 TMED7-TICAM2 DIS3L ARHGAP27 UBOX5 POLI CMBL MOSPD3 HAGHL RAB11FIP4 ZNF12 ARHGAP19 SERTAD4 APTX TTLL11 METRNL PRDM1 TRAF1 PHACTR2 HELZ2 ARHGEF1 NUF2 PAICS C6orf52 PNPLA2 ANKMY1 LIG4 GMEB1 INPP4A DYM SMDT1 FUT8 RBM19 PTPRG RMDN1 ZSCAN31 MAPKBP1 MARK1 B4GALNT1 ACOX3 AGPS FBXL7 POLD4 PDSS2 NFIC PSMD11 ARHGEF19 OPTN KEAP1 NBPF3 POLR3G ALKBH4 TMEM168 TJP2 FMNL3 ABCB7 GOLGA2 NCOA1 FYN UGGT1 NEIL1 LRP4 SLC22A23 RAB6B TSKU SNAPC3 ZNF276 METRN HSD11B1L ZNF264 CEP43 TSN POMT2 SH3BP2 GSE1 BCAM PRMT2 NDUFAF1 DDX10 SERPINI1 INPP5A GXYLT1 ARFGAP2 CUTA GTF2F1 HPS1 SLC6A8 PLTP ZNF236 STARD5 AKR1B10 BORA RFC3 ATAD2B AKT1S1 C1orf52 FGFR1 OPA1 TECPR1 SPEG WDR35 EPN3 ZXDC MSL1 ACAP1 CAB39L PLCXD2 RPL13 LRRK1 FOCAD SERF2 MTUS1 C1GALT1 TMEM260 RBM18 LONP2 SNRNP48 MTRR UBE2S UBXN2A MBOAT2 PCGF3 CCDC125 HJURP NDUFB6 CRACR2A USP11 APBA2 SPATA6L ZNF433 CCDC34 CD109 RBM8A GNG2 BACE2 CYLD GRK2 CPSF6 EIF4A2 WDHD1 ZNF780B PXYLP1 GPALPP1 NABP2 ARVCF LRP8 ZBTB49 GCA CLMB TMC6 ABCC3 TMEM184A QTRT2 GALK2 SLC39A8 KLRC2 REEP5 GUK1 TRAPPC6B PIGO NAPRT ZUP1 CALM1 ADK CISD2 KLHL36 SAMD8 PDK3 CMC4 DUSP18 GUCD1 BCL11A PRX KIAA1671 SLC41A1 VSIG10 SLMAP LYSET USO1 PAXX TMEM170A PSPH MAP2K7 CKLF S100A16 MGA TNS3 ENGASE USP1 PCYT2 PHGDH DESI1 ICMT LRIG2 TAF9 MOSMO EYA4 IFT56 CYP26B1 AK6 DNAJC13 PLS3 ACTL6A ACER3 C8orf82 RPS6 LUC7L2 C6orf132 MKRN2OS TRIM39 U2AF2 MAX SHROOM1 WDR4 GTPBP2 CD81 AQR NUDT2 SESN1 CCDC51 VEGFB METTL15 NOL3 SLC9A8 LANCL1 MCL1 RPL36 EMC6 EPB41 POLR3H ACADSB C19orf53 SKA3 ZNF37A EHMT2 DIXDC1 PRSS22 RNF114 ACP6 RNF217 CELF1 KDSR TRIQK MAP9 DNAH14 COQ8B GSDMB LARP7 CRYAB POLA2 TSNAX SCLY CAMP FDFT1 LY6K SSX2IP TLL1 GINS3 CHTF18 CENPE TMEM156 TMEM94 ZNF592 ZNF227 DCUN1D4 GABPB2 CCND3 AMN1 GRK6 CSNK1A1 PSD4 TMED10 BCR C1orf35 LETM2 PAWR ZNF346 CENPA PARP3 MBOAT7 LIN9 TUFM CAV1 DZIP1L TNRC18 ATP10D DIABLO MTERF2 MAPKAP1 CRTC1 B9D2 XRCC3 HMBOX1 FOSL2 YJU2B COQ7 ABHD14B NR2F2 TUT1 PRXL2B AIG1 NKIRAS1 MIDN ZNF548 LAMB3 GRB7 MARCHF5 ZNF428 FBLN1 SGK3 LITAF EPSTI1 PTGES2 RIPK2 CHEK1 PEX16 SEMA4B RXYLT1 PDXK LEPROTL1 FPGT-TNNI3K APH1B CLEC2D TRMT5 PRMT5 FBXL8 CCDC80 MSH5 UQCC5 CELSR1 ARAP1 RNF126 DET1 TRIM16 ZNF800 DOK1 MYCL SLC13A3 EID2B PSTK MZT2A RAB36 WWOX CROCC POLR2L ADGRG6 FNBP1L SPAG4 AP1S2 PUS7L XYLT2 MDM4 SMAP2 METTL21A CRYBG2 SPTBN1 DRC8 ATP11B PTGS1 SH3KBP1 RALBP1 ARL14EP LYRM7 CLSTN3 CBX5 RPS6KA3 DNAJC15 SAXO2 TRABD2A TRIM66 TRAPPC13 RSPH3 MTRF1L KRT15 SNU13 TP53I3 FGD6 RECK KLHL4 TMEM141 ABI2 DEK BTBD6 PLA2G12A PIGW PRKRIP1 MTURN PTPN13 DGKA CTBS ZNF615 LRATD2 MXI1 DENND6B AMOTL1 FAM24B DVL1 ANKRD29 FPGS SCHIP1 CACFD1 DLG3 MTMR9 CENPS MEGF6 ZBTB4 IRF2BP2 C2CD2 GLS CYP4V2 STAT1 ZNF480 ZBTB10 DUS4L-BCAP29 TTC39C DUS4L ECM1 IL11RA ZNF211 RGS20 MEF2D MKKS AK9 SETD9 UBFD1 NKRF FHOD3 SPRING1 HDAC7 PCYT1A PUS10 FAM120B CES2 CCDC102B MR1 PDIK1L BBC3 PHF20 HTD2 MICB ZBTB1 ZFTRAF1 PDPN PPP1R3E ACTG1 ATP6V1H NLN MMAA PTPRJ VPS37A SYNJ2 CDK9 C2CD3 IFIT2 CCBE1 GGCT MTA3 MEIS3 PXN INSIG2 DDR1 LRP1 POMZP3 METTL27 TUBA1A ZNF383 TAOK2 DERL1 PHLDB2 BDNF SPIN2B HSD17B1 RCBTB2 FLVCR1 LZTS3 EP400 FAM199X SNCG PECR ASXL2 CDK19 FBXL20 DKK3 RAB11FIP2 PRICKLE3 RTL8A DNAJA4 FIGNL1 ZNF513 CLDN4 NDUFV3 WRAP73 BRCA2 CIP2A DRC9 ZNF688 RNH1 RSF1 C14orf93 ZCCHC14 RBCK1 AGPAT3 ARHGAP17 CDKL5 AGPAT4 TSGA10 CITED2 ST3GAL1 PPFIA3 F8 SNAP29 BBS9 PCED1A RASSF8 CPQ DBF4 RWDD2B GGA3 APOL2 WDFY2 RGS12 DBT FBXO41 ST6GALNAC6 TBC1D22A MPND HDAC6 ARSA LACC1 CENPX RSKR MYO6 RNMT CHRNB1 MTR IER2 NEDD4 PANK2 GTF2H2C PTHLH LRIG3 ZNF322 DAAM1 S100A13 SIGMAR1 MCM8 SMURF2 RCAN1 SNRPD1 ALDH6A1 ELOVL7 SFPQ HNRNPK LGALS3BP NLRX1 APOBEC3F PHKG2 ALDH3A2 SFXN2 CYP4F11 COL18A1 NMRAL1 TMF1 SLC25A11 SLC11A2 VPS28 KATNA1 L2HGDH SMOC1 PIK3R3 BOLA2-SMG1P6 CC2D2A TBCE EFNA5 MAFF IQSEC2 LTB4R2 UGP2 SCNN1B U2SURP LRRC49 SRPK2 GIN1 VTI1A UPRT TNS1 ATOSB NFE2L2 MND1 ABL1 HPSE HAP1 ZNF461 NMNAT1 TP53I11 RAB15 FBXL4 EIF3C SLC25A12 RORA CHMP6 XBP1 PDE4D DHX58 PARVA DPP7 RSU1 MTHFD2L DNAJC18 SLC25A46 SENP2 OCLN INTS6L MORN2 COMMD5 ODR4 KIF23 OSBP2 CDKN2B DCPS CD55 CLIP4 ATAT1 MROH6 ALG10B PTPN4 PEX13 FGGY EXTL2 EPS8 SH3BP5 ANTKMT RPL22L1 SLC5A6 AKAP17A P2RY2 CUL4A CENPW IFNLR1 ARHGEF3 KANSL1L DHRS4L2 SESTD1 RSAD2 LARGE2 UPF3B TBC1D19 SLX1A COA6 SIRPB2 KANK1 MCC NAPB TMEM120B FBXL15 GFPT2 PPP6R2 TXNL4B DNAJB2 DGKD TOPORS MED8 CEACAM1 DHX30 QTRT1 PCGF1 NUDT21 FTSJ1 MORN1 CKB EXOSC9 PLCD4 SOCS7 ASB1 RPL22 PER3 PCDH1 LRBA TMEM107 RNF141 JPH2 MCOLN3 NOP56 DLAT ACOT7 GPRC5A CNOT6L KNTC1 IKBIP PFAS HNRNPAB SLC52A2 SNX24 GLB1L NFAT5 NIPAL3 TP53I13 BTBD3 MLYCD CUL7 DIP2B TRIP11 CCDC18 ZNF334 ZNF28 VARS2 SECISBP2L GEMIN8 KCTD17 TSPAN9 OSER1 RBMS2 ZBTB14 DNAAF3 EFEMP2 MEIS1 SRGAP3 ATP11C BCL7C BLTP3B NUDT1 MACROH2A1 ZNF33A AKAP12 ARID1B PAQR6 ABCD1 MITD1 CLPB IQCE GABPB1 FMO4 RRP12 VPS13A SPAST PRRC2B RACGAP1 IFT172 ZC3HAV1 JADE1 DNAJC22 ARPC4-TTLL3 MTA2 SANBR NMRK1 IGFBP2 BPHL SPCS3 CD151 KLF4 ARHGAP32 VPS29 ATRX COL4A6 DSTYK NHSL3 FNBP1 FAM219A SLC2A1 PNKD LZTFL1 ZNF84 PXMP4 TBC1D14 PLEKHG3 RWDD4 COMTD1 NDUFC2 BTN2A1 SAXO6 UQCRC2 CPS1 BLVRB TMEM63B UBAP1 HCFC2 KHDC1 PLXNB3 HIBADH NAA35 ERC1 ZP3 ZRANB3 ATL3 SCAP SCYL2 BCKDHB IRX3 TMEM14C PLPP3 ZNF598 KIAA0513 PLCD1 BORCS8 LRRC27 SLC15A3 TRMU FAM111A PMS2 RIN1 LARP6 DDX51 INTU RANGRF SMIM11 TXLNA GLUL ERLIN2 SMAGP VAV3 NME3 MTMR11 HECTD2 MRTFA TFG FAM20C CUX1 CTNNBIP1 CHMP3 UBTF IFRD1 SHROOM2 TMEM102 SCAND1 ACSL3 TMEM192 BICD1 FBXO5 SNRPB EXO1 ARHGEF9 RALGAPB POLR2D GTF3C1 SIDT2 SOX13 PLA2G6 HAPLN3 ZNF595 PAFAH1B1 MID1IP1 MAZ CMTM4 OCEL1 FAM76A DPP3 DNAJC5 GRB2 HEMK2 SLC68A1 PSMD12 MEGF8 DNAJC10 DDA1 MANEAL NCK1 CYP20A1 FAH TMEM80 APOBEC3G PKNOX1 USP32 ZNF782 DFFA SUOX TXNRD3 CRACDL ITSN1 NOL4L FER LYRM1 PNPT1 GOLGA8B SYNCRIP STRN CD44 OSBPL1A NIP7 GPATCH2 PEX12 TTC9C FBXO32 ANKRD18B ATPAF2 KAT6B TLR4 SLC2A8 STK32C AKAP8 PLEKHM2 RPS28 ZNF429 UVSSA COX20 ZSCAN26 DIS3L2 SYNE2 PVR PURA LRRC23 RTN4IP1 SNX12 BOLA2 GTF2IRD2B PTP4A2 TSLIG2 AGAP5 WFDC3 COPS6 MECP2 CDADC1 OXR1 NUP205 TUFT1 ZNF197 TRIM4 ZHX1-C8orf76 CYFIP2 UAP1 RERE IFT140 REPS2 MIDEAS RUFY1 ATG16L1 LDB1 NAV1 TPM1 CA5B CD1D TPM4 FHIT VAPB CERK MTSS1 FAT2 ABCA5 RAD18 RMI2 GRAMD4 ZNF235 SMARCE1 STC1 BMAL1 PPP4R4 POLH LMO7 MORN4 AKT2 MAP3K11 ERBB3 HTRA2 ZNF596 SLC44A2 CLMN PLEKHG5 FBXO25 SPEF2 RRAS2 CLN8 ACVR2A GRIP1 SIAH1 ADPRM NCS1 ING1 HIVEP1 IDUA PINX1 SP4 LIMS3 KDM6A C22orf39 YBEY ST7 THRA RIMKLB CKMT1B SYNE1 DHRS12 PABIR3 ZNF431 NF2 NECTIN2 ICE2 CKMT1A MED24 SFR1 NSDHL CFAP20DC GABPA TARS3 ZNF718 ATOSA EEIG1 CAPS CDC40 MTRES1 OTULIN LTB4R BCOR KLHL27 MBD3 PFKFB3 SNRPD3 DLC1 FAIM MAP4 CD2BP2 TEAD4 ASAH2B IMPACT PTBP1 ATXN1 ATF7IP ARHGAP24 FBRS NAPEPLD B3GALNT1 THOC3 ACOT11 ERCC1 BRI3BP NEK11 TATDN2 RNASEH1 IL33R YIPF2 KRT8 STIM2 AMIGO2 RBM4 PIGF MAP4K3 PIGL UBR3 EZR LMNA PARD6G MFAP5 IZUMO4 AURKAIP1 LAP3 PLEKHA6 RTTN CMC1 GPANK1 MCM5 APLF ADD3 TMEM167A TTC5 CARD11 CAMK1D CENPI STRIP2 PLA2R1 ASPM NOSIP HDGFL3 CEP72 TIMM10B TVP23C-CDRT4 FBXO4 ELF1 ST7L TREX1 BLM XRCC1 SEZ6L2 HOXD8 ATAD3B ESYT2 ZNG1A FBXW8 MED28 SNRPB2 GJC1 TP53BP1 PGAP3 MAP3K8 GCFC2 PYCR1 ING2 LRCH4 COPZ1 PIF1 CENPN ZNF790 ANOS1 MARCHF6 SOD2 GLIPR1 ARHGDIA RAPGEFL1 STS NEK3 BIN1 BNIP3L SSH2 NSUN3 PPP2R5E ANKRD6 MAGT1 LONP1 FBXL19 R3HCC1 SLC9A9 ARFRP1 NR6A1 HACE1 TAOK3 MIF UBE2D3 SBF1 PROS1 DNAJB14 AVL9 RTL10 EIF2AK2 HSPA4L GRWD1 DHPS CLIP2 STRADA PARP10 ZNF3 SCMH1 NDUFAF5 ZNF836 CDC25B PAXBP1 MAGED1 ENY2 TRIM56 SNW1 ZFAND6 GPN2 SLK SLC75A1 SFXN3 TAF5L SRA1 GNAI1 RHOBTB2 CDC42EP4 CDS2 CNTRL S100A4 ZNF613 MKLN1 C1RL SLC9A7 ABHD18 MPRIP DNAL1 EVI5 ARIH2 SLC7A6 ZNF432 DCP2 TMEM254 ELF2 UCK2 SOCS5 SCO1 GOLGA6L9 SAP30L RDH10 ZNF174 MANBAL RAB7B PRR5 ZFYVE19 DNM2 NFU1 PEAR1 ZSCAN23 NDUFC1 CCNQ MFSD11 CLDN7 ZNF860 ZNF331 DSP RPS24 AKIP1 PPAN HCFC1R1 RALGAPA2 CDH24 ZNF514 TRIM7 EFL1 FOXO3 FAM120C LIMA1 SPACA6 TMEM79 UBXN7 PPP2R3C CCDC47 NSMAF AMDHD2 ZNF571 MTG2 OSBPL5 B3GNT4 SFT2D2 SLC67A1 GSTZ1 NIN SLC35B3 ISYNA1 RNF2 SMARCA2 RBM26 NCF2 TRMT10A UBE2D4 CBLN3 TNC UBE2K AGAP1 CEP112 LSM8 PKMYT1 RPP14 PDGFA PRR12 NTAQ1 ERN1 CAMSAP1 HNRNPDL CHPT1 UPF3A PGLYRP4 TRIM44 SET RIN2 FGFR1OP2 JPT1 FBXW2 ZNF85 TMEM129 HSPA4 BRF1 TCEANC2 PDCD5 PNKP SEPTIN6 MCTP2 TM9SF3 CFAP251 STAC3 MTHFR MSC PIGQ ESRRA ACBD5 BOLA1 NECAB3 CEP70 UNKL LARS1 CCDC106 C6orf89 RPS10-NUDT3 IRF7 SMC6 DEF8 ST6GALNAC1 MRPL17 LIG3 PSAP MEN1 TCEAL1 ZNF576 C1orf53 TAF1C PTGR2 GET1 TRIP10 GATAD2A CAMKMT TRAF6 SNX1 SYNJ2BP RBM12 SH3GLB1 DYRK2 USP13 GNA11 TMLHE SERPINB7 CDK5RAP2 FNIP1 PRKAR1B NCAPD2 CCDC28B KLHL18 IPO9 PRKG2 ZNF668 HSD17B2 CA12 SLC10A3 MAP4K4 RBFOX2 LRR1 ENTR1 POLE4 TCIRG1 TNK2 LIMCH1 CIRBP RPS15 TRIM6 APBB1 ZNF738 ZSCAN2 CNOT2 DNAJB12 U2AF1 CSTF3 KIF27 SYNPO CREBRF ANKRD10 NAA38 ARTN SHMT2 MCRIP2 ZNF91 APOLD1 RNF170 ATF2 TMED4 RPGRIP1L ITCH KCTD11 FOXO3B MIA2 DDX59 CRY2 SBNO1 ZSWIM7 SHLD1 HMGXB4 TMEM91 RCAN3 MED15 PKIB METTL25B PATZ1 STC2 KCNAB2 SQSTM1 PAM16 SRSF8 TMOD2 PPM1A POP1 CASZ1 SUPT5H FKBP14 COQ10A HAUS3 ERO1A FRMD8 GFER RETREG1 ZNF628 ZG16B APPBP2 LTBP1 ZNF675 DCUN1D2 TMEM219 ERBB2 VMA22 RUNX1 CFDP1 ETV7 RABL3 ARL6 PBX3 RMC1 PUF60 VGLL4 MIS12 ZNF695 RASAL2 DHFR TMCC1 MRPS2 NOL12 ELOC DMAP1 APIP DCAKD TAMM41 ZNF283 NAA16 THUMPD2 BSCL2 TIMM13 NADK2 BRAP ZNF846 DUSP22 ZNG1B LOX ARAF ZNF160 MED16 NOMO3 TRAPPC2 CIART TMEM39B REXO2 GLI4 RCE1 MTMR3 SDF2 PHKA1 HOOK3 PLCXD1 BCAR3 EFHC1 FAM131A RUMY1 SLC48A1 ZNF710 EHD1 FAM169A C9orf85 CDK3 TJP1 CFAP410 RTEL1 PARP11 RANBP1 NTHL1 NUP58 MMP24OS EMC8 FLYWCH2 CDKN2C FRMD6 ATXN7L1 MSL3 ENSA MIPOL1 NUDCD2 TRIB2 DNAI4 LMO3 CENPC NPIPB4 MYO5B SETD4 CYTH2 HERC2 ARMC2 MIEF1 AFG1L XPNPEP3 SETDB2 KCTD18 SIGIRR DNM1 TAF4B COMT FOXD1 BRD1 MFSD12 MBTD1 SKIL HYAL3 HTR7 LIPE CAMSAP3 EXOC1 WBP2 LRRC37B CFH AP3S2 PCGF5 GPSM1 TARBP1 KYAT3 BCL2L13 LAMP2 CHD3 ZNF567 IMMP1L MCF2L2 PROSER2 TM7SF2 TM2D3 CEP131 SLC24A1 NCDN RASA4B BCAS3 RUMY2 CAPG DDX6 RIC8B INPP4B IMMP2L WDR81 ZHX3 NHSL1 BCL7B ZNF547 GRAMD1C ARID4B RDH13 ANKRD42 TAP2 PPP1R1C HDIP1 SNAPC2 PRPF38A TAPBPL TMEM86B SCAI MYO5A PCDHGA10 IFIT3 IFI16 PPARG PKIA PLAUR ALOXE3 PTCD1 KLHL7 ZNF19

Column: media-1.xlsx-Table_S2-Unnamed_10
Genes (6): JUN JUNB JUND FOSL1 IFRD1 RELA
